Paper: PMC4339076
Source: Rummagene, which extracts columns of genes from supplementary tables. Genes are given as human symbols even where the study used another organism, and not in the table's order.

Column: v1.xml-Table_1-Unnamed_1
Genes (13): ACTA2, ACTC1, ACTG2, BMP4, EDNRB, IGF1, IL6, KRT19, KRT34, MYF5, POSTN, SERPINB10, SERPINB2

Column: v1.xml-TABLE_2-PD_PD-
Genes (19): ACTA2, ACTC1, ACTG2, BMP4, CLDN11, EDN1, EGR2, ELN, FGF5, IGF1R, IGFBP7, IL11, IL6, KRT34, NOX4, POSTN, SERPINB10, SERPINE1, SERPINE2
